Gene lists read by software from the paper's tables and supplementary files (Rummagene). Names were converted to human gene symbols, whatever the organism studied; row order is not kept.

Genes (65): ASPM, ATAD2, AURKA, BIRC5, BUB1, CCNA2, CCNB2, CDC20, CDCA5, CDCA8, CDK1, CDKN3, CENPE, CENPF, CENPM, CEP55, CKS2, DLGAP5, ECT2, EXO1, EZH2, FEN1, FOXM1, GTSE1, HJURP, HMMR, KIF20A, KIF23, KIF2C, KIF4A, KNTC1, MAD2L1, MCM2, MCM3, MCM4, MCM5, MCM6, MELK, NCAPG, NEK2, NUSAP1, OIP5, PBK, PCLAF, PLK4, POLE2, POLQ, PRC1, PTTG1, RACGAP1, RAD51AP1, RFC4, RNASEH2A, RRM2, SKA1, SMC4, STIL, TOP2A, TPX2, TRIP13, TROAP, TTK, UBE2C, UBE2T, ZWINT
Column: Table_3.XLSX-Sheet1-Supplementary_Table_S3_Information_of_the_genes_in_the_identified_module
Caption: tissues compared with cirrhotic tissues, signifying their roles in liver carcinogenesis (Figure 3B and **Supplementary Table S3**)  Significantly enriched KEGG pathways of the genes in the identified gene module  Click here for additional data file

Genes (375): A2M, ABCC5, ACAA2, ACSL5, ACSM3, ADAMTS1, ADAMTSL2, ADGRG7, ADH1B, ADH4, ADH6, AGTR1, AGXT2, AKR1C3, ALAS1, ALDH6A1, ALDH8A1, ALKAL2, ANGPTL6, ANTXR2, APCS, APOF, ASPM, ATAD2, ATOH8, ATP6V1C1, AURKA, AXL, BARD1, BCKDHB, BHLHE22, BIRC5, BMP5, BUB1, C11orf96, C1QTNF1, C1R, C7, C8orf33, C9, CA2, CAP2, CAT, CCBE1, CCDC3, CCDC34, CCL19, CCL2, CCL21, CCN1, CCNA2, CCNB2, CD163, CD1D, CD300A, CD5L, CD69, CD81, CD8A, CDC20, CDCA3, CDCA5, CDCA8, CDH19, CDHR2, CDK1, CDK5, CDKN2A, CDKN3, CENPE, CENPF, CENPM, CEP55, CETP, CFHR3, CFP, CFTR, CH25H, CHST4, CIDEB, CKAP2L, CKAP4, CKAP5, CKS2, CLDN10, CLEC1B, CLEC4G, CLEC4M, CLIC6, CLTRN, CNDP1, COL1A1, COLEC10, COLEC11, CP, CPED1, CPT2, CRHBP, CRISPLD2, CSAD, CSRNP1, CST7, CTH, CTSO, CXCL12, CXCL14, CYGB, CYP1A2, CYP2A6, CYP2A7, CYP2B6, CYP2C9, CYP2E1, CYP39A1, CYP3A4, CYP4F2, DACH1, DBH, DCN, DDX39A, DENR, DEPDC7, DHODH, DLGAP5, DNAJC12, DNALI1, DNASE1L3, DPT, DSE, ECM1, ECT2, EDNRB, EGR1, EIF4E3, ENDOD1, ENTREP3, EPCAM, EPHA3, ETFDH, EXO1, EZH2, F11, F3, FANCD2, FBLN5, FCER1A, FCN2, FEN1, FIRRM, FLAD1, FMO2, FMO3, FOS, FOSB, FOXM1, FYN, GABARAPL1, GALNT16, GAS2L3, GGT5, GHR, GLS2, GLYAT, GNE, GNMT, GPC3, GPM6A, GPSM2, GTSE1, GZMK, H2AZ1, HAMP, HAO1, HAO2, HJURP, HLF, HMMR, HOXA13, HSD17B2, ID1, ID2, IGFALS, IGFBP3, IGSF3, IL18R1, IL1RAP, IL33R, IL7R, INMT, IRAK1, ITGA9, IVD, JADE3, JCHAIN, KBTBD11, KCNJ16, KIF20A, KIF23, KIF2C, KIF4A, KLF13, KLF4, KNTC1, LCAT, LDOC1, LHX2, LIFR, LILRB5, LPA, LY6E, LYVE1, MAD2L1, MAMDC2, MAN1C1, MARCO, MASP1, MBL2, MBNL2, MCL1, MCM2, MCM3, MCM4, MCM5, MCM6, MCM8, MELK, MFAP4, MFSD2A, MLYCD, MPC1, MS4A6A, MS4A7, MT1F, MT1M, MT2A, MYOM2, MZB1, N4BP2L1, NADK2, NAT2, NCAPG, NDRG2, NECAB3, NEK2, NSMCE2, NTF3, NUSAP1, OIP5, OIT3, OLFM1, OLFML3, P3H2, PAMR1, PANK1, PAPSS2, PBK, PBLD, PCLAF, PDE7B, PDE8B, PDGFC, PDGFRA, PEMT, PIEZO2, PIK3R2, PINK1, PLA2G5, PLAC8, PLCXD3, PLK4, PLOD3, PLPP3, PODN, POGK, POLE2, POLQ, PRC1, PRKDC, PRSS8, PSMD4, PTGS2, PTH1R, PTTG1, PYROXD2, PZP, RACGAP1, RAD51AP1, RBMS3, RBP1, RCAN1, RCL1, RETREG1, RFC4, RFX5, RGN, RGS4, RHOB, RNASEH2A, RND3, RRAGD, RRM2, RSPO3, S100A8, SAC3D1, SACK1D, SACK1H, SAE1, SFRP1, SFRP5, SKA1, SKAP1, SLC17A1, SLC25A47, SLC38A2, SLC4A4, SLCO1B1, SLCO1B3, SMC4, SNX27, SOCS2, SOCS3, SOX13, SPATA18, SPDL1, SPINK1, SPRYD4, SRGN, SRPX, STEAP3, STEAP4, STIL, STMN1, STOM, SVEP1, TACSTD2, TCF21, TCIM, TEK, TGFA, THBS1, THRSP, TIMD4, TK1, TKFC, TM6SF2, TMEM100, TMEM106C, TMEM154, TMEM38B, TMEM45A, TNFRSF1B, TOMM40L, TOP2A, TP53BP2, TPX2, TRIM22, TRIP13, TROAP, TRPM8, TSPYL5, TTC13, TTC36, TTK, TUBE1, TUBG1, UBE2C, UBE2T, UHRF1, VIPR1, VIRMA, XPO5, ZEB2, ZFP36, ZIC2, ZWINT
Column: Table_1.XLSX-Sheet1-Supplementary_Table_1_Fold_changes_of_the_differentially_expressed_genes_shared_in_GSE98383_GSE89377_and_GSE17548
Caption: were shared by the three independent datasets (GSE98383, GSE89377, and GSE17548) (Figure 2A,B and **Supplementary Table S1**)  Fold changes of the differentially expressed genes shared in GSE98383, GSE89377, and GSE17548  Click here for additional data file

Paper: PMC6454075
